Paper: PMC11452305
Source: Rummagene, which extracts columns of genes from supplementary tables. Genes are given as human symbols even where the study used another organism, and not in the table's order.

Column: FEB4-14-1640.nxml-Table_1-Protein_name
Genes (31): MRPL10, MRPL11, MRPL18, MRPL2, MRPL21, MRPL28, MRPL3, MRPL32, MRPL35, MRPL37, MRPL38, MRPL39, MRPL43, MRPL44, MRPL45, MRPL53, MRPS11, MRPS12, MRPS16, MRPS17, MRPS18A, MRPS2, MRPS21, MRPS25, MRPS27, MRPS30, MRPS35, MRPS5, MRPS6, MRPS7, MRPS9

Column: FEB4-14-1640.nxml-Table_1-Old_nomenclature
Genes (32): MRPL10, MRPL11, MRPL18, MRPL2, MRPL21, MRPL28, MRPL3, MRPL32, MRPL35, MRPL37, MRPL38, MRPL39, MRPL43, MRPL44, MRPL45, MRPL53, MRPS11, MRPS12, MRPS16, MRPS17, MRPS18A, MRPS2, MRPS21, MRPS24, MRPS25, MRPS27, MRPS30, MRPS35, MRPS5, MRPS6, MRPS7, MRPS9

Column: FEB4-14-1640.nxml-Table_2-Protein_name
Genes (14): DDX28, DHX30, ERAL1, FASTKD2, GRSF1, GTPBP10, MALSU1, METTL17, MTERF4, MTG2, NSUN4, RBFA, RPUSD3, TFB1M
